Paper: PMC6836402 (part 2 of 2)
Source: Rummagene, which extracts columns of genes from supplementary tables. Genes are given as human symbols even where the study used another organism, and not in the table's order.

Column: 13041_2019_507_MOESM1_ESM.xlsx-INDEL_merged_freq__deleterious-GeneName
Genes (1902): SPG7, FOXK2, CDK19, THAP6, MCAM, PIGS, DEFB127, NFKB1, CUL4A, PRKD3, PSPC1, COL11A2, PRKCD, COQ3, PAPOLB, RIPOR2, PLXNA4, GDF7, FSD1L, AK9, RCHY1, TRIM67, CNPY1, PODXL2, PABPC1, PRRC1, TMEM87B, RTN4, PIDD1, G2E3, JADE2, ELMO1, CYP11B2, HOXB8, ZNF273, USP40, CAMKK2, ERP44, PBK, ENAH, SLC26A4, PPARA, NAPB, C1orf226, RABL3, SERBP1, C21orf91, TSPYL6, ZC3HAV1, UCK1, PPIC, OSBPL11, PPP4C, NSL1, BRD10, MYOG, TNFRSF21, AQP11, ELAC2, ARRDC4, CARNS1, SCN1A, GALC, TSPAN13, ZCCHC3, CNRIP1, PDE7B, RAB24, IQCE, RYR2, CTU2, SIGMAR1, EN2, ATP5MC1, WDFY1, ZNF697, DTX4, ZNRF3, KMT2A, PEX5L, JADE3, EMC1, SLC1A1, ZIC5, HEMGN, MIA3, KCNIP3, CD68, UNC5C, CIMIP2B, ADAMTS17, THRB, VGLL3, CIMIP5, SPINT1, GDF6, XIAP, SPTBN5, GOLM1, MESP2, GYPA, F13A1, NRP2, STK39, NMNAT2, TMEM185A, H2AZ2, TMEM50B, STK31, WASF3, ITGB6, CPOX, MVB12B, ZNF107, RALY, VSNL1, LRRC2, MCC, FANCA, MTFR1L, EFNB1, EIF3A, COL1A2, PPT1, GGNBP2, IER5L, HLA-DQB1, SP4, HOXC10, GPR171, C1QTNF6, MVB12A, NOL4L, RELN, DACH1, OSBPL9, LEPR, MTHFR, NIPA1, TFCP2L1, CASP6, TAPT1, GNPAT, CLSTN3, MLST8, PCDHB9, RECQL, UBE2NL, SULF2, TOB1, CSMD1, TNRC6B, SEMA3F, CDC42EP1, CAMTA2, VAMP2, GGA2, CD163L1, SERTAD4, TIFA, RABGAP1L, TRA2B, SWAP70, CADPS2, JHY, EIF4E3, CIB1, ZNF480, BACH1, GMPR, EBF1, DEUP1, PRDM1, PPP1R21, KRT10, VEGFC, TRIM64C, ATP5MC3, ENTPD4, CFAP97, ATP13A1, XG, KLHL4, NR3C2, CHM, TLE6, SAXO1, PAX5, SMURF1, ZNF770, RALGAPB, CNPY3, PDCD6IP, NFIB, MYH7B, ZFPM1, DCUN1D4, TRAM2, POLA1, KIFC2, MDGA1, DNLZ, ZNF566, ARL4C, RIPPLY3, SEZ6L2, SIM2, SERTAD2, RAPH1, DIAPH3, IGF1, PRKCB, SMARCA5, NR1H2, KIF24, ITPR2, KCNN3, COBLL1, BMP7, MYO5A, ADGRA3, PODN, KDM6B, CSGALNACT1, ZNF518A, DNAJC10, PLEKHA2, FEM1B, NMUR1, P2RX3, FASLG, FERMT1, IRF2, SMPD1, SNX3, CNKSR2, WIPF3, SLC39A10, DUSP22, SEZ6L, B4GALT1, MAN2A1, GREB1, BPTF, NFATC1, ELN, OTUD4, ERCC1, TP53I11, KLHL18, CUL2, BEST1, ACSL3, LPP, GATD1, KLF11, TCFL5, SOX12, AXDND1, TMEM245, SKOR1, DCLK2, H1-0, MYO9A, SYNPO2L, MAP1LC3A, ING5, RASGRP3, DUSP18, CACNB2, AKAP12, GLDC, ZNF182, TMEM106B, COL20A1, B3GNT8, SMYD2, TMEM67, SBF1, DBT, PKD1L3, ERMAP, MORF4L2, DSPP, TEX13A, PPAT, SACM1L, CHODL, SYT13, FAF2, PHLDA1, EPG5, HOXD10, MAB21L2, TRIM2, GFRA1, PCF11, EYA3, GBP4, WDPCP, SMAD6, PRND, VEGFA, USB1, PITPNM3, RAB30, PROX1, USF3, CDC7, NFE2L2, GLYAT, ZNF302, GABRB3, SUPT7L, ZNF587, HEBP1, DCHS2, ADAM12, PRRX1, SLC6A6, TRAPPC13, CERK, CDKAL1, SAMM50, FGA, DDR2, SCAMP4, SACK1G, PCDH15, POSTN, MTMR9, PATE1, UBA7, SLC37A2, PLXDC2, RFLNB, CPEB2, PLXNA2, CYB5R2, SLF2, SPOP, NCOR2, LRP12, CAMK2D, FOXI2, FAM171B, GABRE, NKAPD1, KIF14, LBH, NRDC, FMN2, PPP2R5B, HINT3, UGT8, LCORL, ADAM17, OVGP1, GCLC, SLC5A12, LGI2, PFKP, KLHL36, PNPLA3, MT1X, TECRL, TPRG1, TMEM40, CDRT4, TMEM69, PCSK4, RNF175, PCMTD1, MTAP, MTO1, ZC3H6, RNF24, DEPDC5, SH3BGR, KIF18A, NACC2, ME1, MRPL2, ANKRD44, RSAD2, ZBTB47, LDB3, ANKRD1, NEURL4, STRAP, NDRG4, SAC3D1, PTGES, FBXO11, FAM53C, CEP120, PARD3B, WAC, SOS1, ACAP2, LAMP1, SEMA3C, DHX36, PLA2R1, GADL1, GRHL2, PTBP2, CCDC9B, HIVEP3, ADAMTS16, FAM228A, C10orf71, TAF1D, MLLT3, POU4F2, GPIHBP1, USP25, HOXD9, HNMT, SNX13, SEC22A, SLC6A2, ARF6, SSR3, ARNT, IKBKB, VCAN, CLN8, LPGAT1, TOX4, EBF3, PI15, NCEH1, SCARA3, SYT2, MMP12, PID1, GBE1, MEX3C, ZNF772, LMNA, MAP3K7, RSPO1, DNHD1, RNF13, RUNX2, RP1L1, MARCKS, HLA-DRB5, ALK, CELSR2, BCAS1, ARFRP1, IFFO2, GPAT4, MROH2B, GPRIN2, APBB2, PRPH2, LZTFL1, GSK3A, RSPH14, GUCY1A1, SV2C, SLITRK2, TMPRSS4, FREM2, MED15, HAS3, NTNG1, SOX9, CRELD2, COL15A1, SLCO3A1, ADRB1, COLGALT2, HLF, CCDC6, POU2F2, ARHGAP26, PLEKHM2, SACS, SLC66A3, SYNE3, F2RL1, GIGYF2, NPR3, SPRN, PPP3CA, PCLO, FOXP1, MTX3, SYTL2, RHO, HSP90AA1, ZNF35, DYNC1LI1, ZNF148, HTT, SERPINF2, ADAT2, NEIL2, ZNF608, KCTD11, WDR3, ZIC2, CYP26B1, THNSL2, ZNF384, ALX3, TGFB2, PSIP1, FIRRM, HS3ST4, EFHC2, ETV5, KCNH8, ADAMTS4, EYA1, BACH2, GLUL, CGGBP1, SNX8, RNPEP, ARK2C, JUN, QKI, MAML3, RUNX1T1, KHNYN, KLF7, ITPKB, NKX2-3, UTP23, HRCT1, SRP72, ZCCHC7, FAM216B, CREB1, UGGT1, KIAA1549L, IQSEC1, SPOCK1, KCNE3, SNAP29, SPRED3, PTCHD1, GRM3, CFAP74, MAGI1, TGFBR2, MEFV, MPZL1, KIAA0232, RO60, ASCC2, INO80D, ADRB2, MAP9, STARD8, PTGS2, TBP, TASP1, SEL1L3, EIF2S3, INPP5E, ZNF22, SULT4A1, USP22, RABGEF1, RREB1, NKIRAS2, CWC27, GABRA4, KLHL6, RAB26, XRN1, RIMS2, SLC2A7, CHL1, DMKN, RBM5, CD84, WDR97, EIF2S1, TTC23L, POLR1B, IBA57, BRWD1, FOXF1, GOT1L1, SLC5A7, SIX3, PCDH17, FADS6, PTPRE, HSPA14, ITPRID2, TRPM3, ZSWIM1, LIMS2, DERL3, GAN, LPXN, HADHB, PROSER3, DHRS7, ANKLE1, ABL2, FAM53B, STPG3, GNRH2, PPP2R1A, PLCD3, CCNDBP1, SIPA1L3, CRMP1, RNF125, PKIA, SIGLEC5, RAB27B, ZNF852, RSPRY1, LGI1, OLFML2A, GPX1, PTCD3, PPP2R1B, CAPN5, UGT2B15, ABCF1, SLC22A5, PRDM13, TK2, ASCC3, LONRF2, HS2ST1, FEZF2, PM20D2, TBC1D10A, SCN2B, GLRA2, GATD3, C1QC, KCNJ14, GDNF, MCM10, CCDC141, CLIC6, CEP97, B3GLCT, MAPKAPK2, EEF1A2, COQ10B, WNT5A, SIK1, GGCX, HSF2, SAPCD2, PLPP1, ZBTB34, MCTP1, CAMK2A, NT5DC3, FADD, USP45, TWSG1, C9orf72, MED22, SLC35F2, MIPOL1, SMIM15, NDUFS2, CRBN, SLAIN2, KCNK10, GRIA4, MEX3D, PDE4D, DRP2, APBA2, BET1L, SLC30A3, PADI2, CRACD, SP6, FTO, RCL1, CCDC8, MEOX2, TRIM33, SLC11A1, RIN3, ZNF880, IL6ST, ST8SIA4, SLC39A12, MDM4, TMEM181, PINX1, USP37, RHOBTB2, UBE2Q2, ANXA7, FXYD6, MTUS1, LAD1, ZNF483, TM4SF5, ABLIM1, FSTL4, RBM17, SF3A2, KRT39, PPP3R1, ACADM, CLINT1, ASH1L, SENP7, DUSP16, CASP10, RICTOR, CAV2, BMPR1B, MXD1, JARID2, MN1, ICOSLG, COL11A1, ZBTB5, VPS11, GJB7, IST1, NAIF1, ADM2, SMU1, CBL, HBS1L, KLF10, PAPOLG, KHDRBS3, GNAZ, CTIF, PTEN, CTSS, E2F2, SEMA6A, CMTM6, PPP1R16B, SH3BP2, PHETA2, VPS35, GPSM1, RASGEF1C, RBIS, NIPAL3, RAB11FIP3, RNF39, NEBL, PTPRB, ORC6, MDM2, SCRN3, NTPCR, ATXN7L1, SNTB2, CCNH, DNAJC9, SNX18, NOL9, BBX, MAT1A, JRKL, GPX6, TAP2, CRIM1, CACFD1, SLC44A1, DCX, CSPP1, ZNF831, GIGYF1, KCTD7, SNX2, KLHL20, SH3PXD2A, PSMB5, MAGEB6, ADAR, SPICE1, ATXN7, PDZD7, PURA, MATN1, SLC25A21, VAPA, PAIP1, JAKMIP2, HOOK3, SPINK14, LRRN1, BHLHE22, ROCK2, IRF2BPL, EEIG1, TUB, GAREM1, LURAP1L, EDEM3, KRT38, CDH19, CNOT6, CDC5L, VEPH1, ITPR1, ADGB, RIC8A, TRPC6, TNFAIP1, JADE1, NEMP2, TFAP2A, DDAH1, MUC16, SLC9B1, SCGN, HDAC9, NIPA2, LNX1, SNX20, SH3GL3, CNOT4, BTLA, SORBS2, RAP2A, HPS3, DCP1A, DLG2, DSTYK, VCP, VMAC, AGO4, ARHGAP29, GPR176, PDLIM2, PDLIM5, PDZD2, AP5S1, PRAG1, AGBL4, DCAF7, SGK2, BCKDHB, SLC7A8, ZNF510, NCF2, EIF1AD, PIGQ, NEUROD1, PRRG4, SLC22A23, MAP7D1, FBXO32, KCNN2, GART, PIKFYVE, DNAJC15, FOXE1, MACF1, KLHL3, MUC13, IL17RA, TIMM21, C3orf38, UPF2, USH1C, MSANTD2, SAMD12, CYP2U1, SUMO1, ATM, DDX46, KCTD12, GSK3B, ASCL1, RTKN2, EIF5A2, INHBA, XXYLT1, EIF4G1, CPLX4, PAFAH1B2, MAP3K1, TRIOBP, SLC16A8, UBLCP1, GRIN3B, THEM4, FZD5, DONSON, ADRA2C, PROZ, IFI44, SNX16, RAB11FIP4, FOXD2, CALCR, SYT1, TMEM43, MOB3B, PDGFA, DMAC1, PREX2, RRP36, RNF139, CARMIL1, IGF2R, ST18, HLX, PTDSS2, NREP, FABP7, HAVCR2, ACTN1, CACNG8, AR, ADRB3, MED24, STX6, CETN1, NCBP2, LSAMP, VSTM2A, MOV10, EMX2, SLC71A2, RYBP, FLYWCH2, TMEM164, PIK3CD, TBC1D1, PEX1, ELFN2, UBE2L3, BNC2, MEF2A, GABRG1, PDPN, OVCA2, BASP1, CREBRF, GIPC2, ANKRD22, REEP3, CAMK2N1, ANTXR2, RTCA, ZNF212, FBXL13, GSAP, CDC14B, SIGLEC10, CDH6, C2orf81, VSIG2, SMAD2, PXK, BRD8, CHST12, TBC1D5, SPCS3, WDR72, VKORC1L1, STAM2, PALD1, SLC66A2, RBM24, TMEM170A, STK32C, DDX52, SGPL1, TMEM45A, ARHGEF10L, GABRG2, HSPA1B, CREBBP, RAB29, DRC8, CCDC25, HUNK, WIPI2, SPATA6, COL18A1, FYCO1, MFHAS1, SLC14A2, AMFR, IGDCC3, TMEM35A, BEND3, TLL1, SERINC3, FAM184B, SLFN11, ZNF280B, MMACHC, SLC52A3, SLC1A4, SGCB, MYH15, GNAI1, SOX4, ZNF135, NR2F2, TMEM120B, CDC25B, NPAS3, PCSK2, CNTNAP2, REEP5, BTG2, ZNF354A, C6orf62, FAM89A, CASQ2, EIF2AK1, POU3F1, DNAJB14, PDS5B, TJP2, ACSF3, KLF13, FOXO3, UBXN11, NKD2, MEIS1, SHISA2, CEP41, ITM2A, GET1, KPNA3, HTR5A, DSE, GRK5, FOXC1, TNFRSF13B, CCDC66, TEDC1, GP2, ARHGAP21, FOXL1, HIPK3, DNAI7, RTN4IP1, IL5RA, PCSK9, ASPNAT, TMEM9B, SRP14, RPL28, EZR, DCAF8L2, SLC16A9, PPARGC1A, TMEM213, ENPP1, ZNF703, LRBA, MAF, FLVCR1, GRIK3, POU2F1, ABITRAM, RPF2, ACER3, DZIP1L, STK17B, ATXN7L3B, OTUD3, CDC50A, TFAP2B, SLC25A26, PYGB, QSOX2, ATP9A, ADAM8, SPATA32, MTDH, FOXK1, RBBP9, FARP1, REEP1, TRAM1, GLIS3, USP6NL, GRIFIN, SCUBE3, SLC68A1, PSD3, SSBP3, PLCL1, ASB10, HCAR2, KRI1, ATP5MGL, TMEM14B, NOP16, MTR, CACNA1E, DCP1B, FNIP2, WNK1, ABRAXAS2, MYO7A, RDX, CREB5, SSR1, KDSR, BMP6, CCDC85A, ZNF382, TCP11, KRT2, RFTN2, SDR16C5, BLOC1S6, ERO1B, C17orf107, KPNA6, ALDH3B1, AQR, MOG, DNMT3B, CBX4, CNN3, DGKK, SNX19, CBR4, GAS2, NFIA, STYX, SLC14A1, NCK2, EPC1, PRDM10, WDR27, AUTS2, PARP11, COL12A1, VPS4B, RNF138, CLASP1, ABI1, CA6, OPTN, PAX7, COBL, GGT7, BEND4, SARM1, CD47, CCDC89, DNM3, ABCA1, S1PR3, NMD3, STAT5B, PCSK5, RNF2, GGACT, DDX17, TRPS1, RMDN1, BRI3BP, MCM4, SLC39A11, SMG7, RMP64, ODAD2, TMEM51, FER, HSDL2, RDH13, C19orf33, CCDC93, PRDM2, PLCH2, SLITRK5, TASOR2, THSD4, ASB4, ABCG1, SQSTM1, MYOZ3, SELENON, NAPRT, DIAPH1, ATP2B2, TGM1, TOX3, CD44, CDH12, PAPSS2, LAMP2, SPRY4, SIPA1L2, SLC35G1, LRP2BP, SIX4, E2F8, INF2, RAET1E, PPP6R2, ZDHHC11, GIMAP6, MPHOSPH8, RND3, RPP14, NCKAP1, HOXA13, UNC5B, SETD6, C1orf116, SDC4, POLR2C, CRTAM, UNKL, CEMIP2, ZNF428, TMPRSS13, MRO, NECAB1, PRRG1, LHFPL6, RETN, TRPV3, PDCD4, MAP3K9, NAV2, SIRT1, GIMAP1, MFSD8, PELI2, KIAA1217, WDR17, EGLN3, CDC42BPA, TAB3, TMEM144, RCBTB1, APOBR, FGD2, IGSF9, OSBPL5, NAT1, STIMATE, CRNKL1, RMND5A, TMEM200A, KRT26, SATB2, SHROOM4, RPE65, GNE, ARHGAP45, TMEM182, SCN4B, ZNF804A, SLC35B4, UHRF1, CIP2A, ST6GAL2, HOXC8, HIC2, AKAP11, GNA14, NOP9, RBBP5, SYNGR1, AGT, RIN2, ADARB1, AHCYL2, ACADSB, CASTOR1, F7, PLIN4, SAMD9L, CDCA7L, JAK2, NPTXR, TNFSF10, ZC3H18, ZNF528, ATG3, GPR155, NPAP1, LCLAT1, PCGF3, CCR1, ATP2B3, COL27A1, TMPRSS11A, STPG1, KCTD20, SYNJ1, CAMK1D, FAM217B, TFAM, MXD4, DGCR8, ADAMTSL1, ZNF318, UBE2K, EPHA3, C1orf21, MANEA, AKAP19, LASP1, PBXIP1, ARHGAP12, AP1S1, CARHSP1, ARAP2, OR7C2, PLEKHG2, SF3B1, ITIH5, TECPR2, MAP3K13, PIP4K2A, ATRN, TRIM15, UBE2R2, KCNJ3, SH3RF1, CYBRD1, H2AX, GUCY1A2, ETS2, GABRB2, TENT5A, GATA5, RTF1, SENP6, SPTLC3, TRNAU1AP, PMVK, LYRM7, ITGB5, ESCO2, DIPK1A, MCL1, DARS1, MAFA, NRSN1, TCEA1, GMEB1, FRMD3, MYO15B, MYADM, WWC1, ATXN1, TFPI, ENO4, CCNI2, MPP7, DCAF12, SLC25A1, DR1, CD200, TMED4, PDHX, NSUN6, SMAD9, U2SURP, HIRA, SRA1, TMEM63B, UBTD2, ERGIC1, HK2, CSNK1G3, HRC, ERFE, P4HA1, SKI, SLC2A4, NOM1, SHH, C20orf96, EFNA5, RNF144B, GPATCH11, NRXN2, DMXL2, NOL10, CHRAC1, PRB3, CRISPLD2, PRLR, BCL11B, LFNG, SKIDA1, CISD1, DGCR2, SBSPON, GOLIM4, PTGES3L, NRAP, TNIP3, ZNF879, GRIK2, B4GALT5, NDUFA2, PKNOX1, TRAK1, DRC3, NRIP1, ZNF778, NOS1AP, ZC3H12B, RAD17, LIF, STOX2, RNF212, CA12, KLHL9, ST6GAL1, DDHD1, FECH, ZBTB43, AZI2, LARP1, ELK4, FANCF, NRG2, ATXN3, ZMAT3, KCNQ3, MRS2, MUC4, TGFBR1, USP36, BLCAP, VAX1, NISCH, TASOR, DCT, AKAP1, CEP126, NFE2L3, KAT6A, LRRC55, CDC42, BST2, GRAMD1B, STXBP4, MALT1, DCDC2, SYNJ2, GNAL, PARP9, IQCJ, CCDC117, UBTF, SORT1, DGKI, SNX22, CLEC2D, DUSP19, CHPF, UQCRB, SPECC1, BIRC2, SCLT1, EMP2, PTN, MUC5AC, TXNL4B, TRAPPC4, THEM6, NUDT18, RBM47, PYGO1, TOR1AIP2, FGFR3, CLASP2, RIOK2, IL1A, NRF1, PPP1R3A, METRN, CCT5, NKX3-1, MNS1, ADRA2A, ZNF37A, IRS2, ARSJ, LSR, SAR1A, CLEC4E, TP63, OR13J1, NFAM1, HGF, PBX1, DTNBP1, P3H2, LAMC3, ADAMTS18, DAAM1, CCDC68, IGF2, HCFC1, JAM2, GRIN2A, SRGAP2, PTP4A2, SPTA1, PTGES2, DOCK1, MAL2, PDGFB, CCNT2, CFAP251, ANO1, HBG1, SLC25A37, ARF3, STUM, TSPAN2, ELOB, STK17A, DAAM2, ZNF521, DLG1, THAP8, CDH2, APOD, CYRIA, ANO5, BTBD9, PFKFB2, FEZ2, CDCP2, HEG1, ENPP5, ISM2, PNLIPRP2, MAP3K2, AKAP10, TIMM8A, DEGS1, ACTR2, PITX2, RNF121, SAAL1, STRN, PAX4, NEFH, ASIC3, DPP8, ZBTB33, WT1, KIF1A, SLC9A4, CPA4, MAP2, SRRD, ARHGEF16, DGKG, DPP6, NCOA7, KRT1, SON, MYORG, SOX11, SPTBN1, SLC24A3, GSPT1, SCRN1, NR5A1, RECQL5, PWWP2A, ZNF654, OSR1, REC8, CYP27A1, SNX27, EOGT, WAPL, ZNF518B, PAQR8, ATP5MC2, ABCG4, TMEM132E, STRA6, TSLIG3B, KATNAL1, NDUFC2, PHEX, KLF15, BMP3, PKD1, SYNRG, COX19, CLCC1, TSC22D2, ANKRD31, ZNF365, KCNAB1, RIT1, PCED1A, USP35, CAMTA1, PTPN14, AMD1, AK5, RBBP6, TPP1, CCDC57, PBX2, RAB6B, NFATC2, VASH2, SLC30A5, TMEFF2, PCK1, DAZL, TTLL11, OSTF1, MOCS1, CYP27C1, SPACA3, FZD3, CD96, SIMC1, C7, TM4SF20, CDS2, MMP8, ALDH1B1, OLA1, DSEL, TULP4, SYCE1, ZNF618, BCHE, PATJ, DHX33, HSPA13, TBC1D2B, PLA1A, SHISA9, PPIA, NGEF, EIF4G2, SHC3, TSLIG2, SLC5A3, SYDE2, ARHGAP28, FRMD6, ASPRV1, CHSY1, CDC42EP3, TMEM184A, LYSMD1, ZNF346, NCOA3, CCNI, YWHAG, IVL, CEP85, SACK1H, SEC63, PLEKHN1, STAM, TP53INP1, TMEM123, MNT, ATG4B, DMXL1, PAX3, CATSPERE, STARD7, KDM3B, TCF21, DLX4, NEDD4, DCHS1, PCID2, PDXDC1, PUM1, STX1B, HEPACAM, GOLGA1, ONECUT2, TRARG1, DLX5, ADRA1A, TPP2, ASPHD1, KDELR2, ARID1B, SLITRK3, SENP5, MAP4, CHD2, IFIT5, MTMR6, LIN54, ZNF395, ZDBF2, ZFHX3, SEC24A, SLIT1, AFF3, PIK3IP1, ADCYAP1R1, CACNA1A, TMEM151B, GINS1, LIME1, COL1A1, GSG1L, AIPL1, STRADA, KIAA0040, TSPAN14, FNBP1, ZBTB38, OVOL1, NPY1R, HSPBP1, SLC12A1, SHOX2, TMEM130, NOS1, IRF2BP2, NOTCH4, ZNF860, PCDH12, FHDC1, AQP1, GUCY2C, LRPPRC, UGCG, AFF1, ANTXR1, CLCN3, STAT5A, DPP4, DENND1B, ZNF573, RIT2, RBM46, SOX6, LYSMD3, TM9SF3, GPER1, ZBTB35, UBR2, KRTAP10-7, SLC25A27, FLT1, PTTG1, TANC1, NANOS1, EI24, NFASC, RAB5A, ZFP82, HLA-DRB1, RBM12, RASEF, ACKR2, LATS2, ZNF527, GAP43, PRR5L, LHFPL3, LRATD1, SERINC1, TENT5C, PRPS1L1, PRDM14, CLN6, ASPN, TMEM37, AFAP1L2, TPRG1L, GP6, PVRIG, TRIM23, TRIM71, SYT17, MDGA2, KCNMA1, STXBP6, NIN, CGREF1, PTH2R, LEMD2, ZDHHC5, IL20RA, AGFG2, CHRDL1, GAA, CCDC3, PITX1, CEP43, ITGA2, FNDC3B, SLFN13, PFDN4, CACNA1B, DCBLD2, PIGX, ZFP64, MIA2, SERPINB5, HOGA1, MBD5, LRPAP1, BCR, PARD6B, CNOT9, SLC43A3, AFTPH, PTGFRN, PRICKLE4, CACNB4, SORCS2, ANK1, MOCOS, FOXP2, ITGAD, OR5T3, EPHA10, GLCCI1, YTHDC2, CCDC54, IGF1R, KLRF1, C14orf180, PNO1, RGS4, RBFOX1, EGLN1, LNPK, ZNF716, PTGR3, SYNPO2, EPB41L4B, SOX7, SCD5, ADCYAP1, ANKH, HIPK2, MIX23, FGF9, SNX30, WDHD1, AURKC, SOBP, TOR2A, SMYD4, NOL12, ZNF714, ZFHX4, KBTBD11, PUS3, USP2, DACT2, SPAST, SIGLEC6, ZNF398, CDH11, MAP2K7, WDR37, PLBD1, PIM2, TRIM77, MYSM1, MACC1, TBL1XR1, SPHKAP, FAM177A1, NTRK3, ZRANB2, MED12L, ZNF337, UPK1A, OTOF, GLP1R, CHRNA3, PDE8B, CNOT6L, EEIG2
